Paper: PMC7764055
Source: Rummagene, which extracts columns of genes from supplementary tables. Genes are given as human symbols even where the study used another organism, and not in the table's order.

Column: biomedicines-08-00588.nxml--Transcription_Factor
Caption: the following TFs: SOX2, POU5F1, RORA_2, HNF1A, PPARG::RXRA, Spz1, MEF2A, MIZF, ESR2, and HIF1A::ARNT (**Table 6**)  The top 10 transcription factors (TFs) whose binding sites were enriched in the telomere- and telomerase-associated DEGs, ranked by Fisher score. The TFBS were identified by oPOSSUM analysisSOX2POU5F1RORA_2HNF1APPARG::RXRASpz1MEF2AMIZFESR2HIF1A::ARNT
Genes (6): HNF1A, HINFP, MEF2A, SOX2, POU5F1, ESR2
